Gene lists read by software from the paper's tables and supplementary files (Rummagene). Names were converted to human gene symbols, whatever the organism studied; row order is not kept.

Genes (26): ADCY8, AKAP5, BBC3, CALM1, CAMK2B, CAPN3, CAPNS1, CBLB, CSF2, DIABLO, FURIN, IQGAP1, IRS1, JUN, MAF, NFATC1, NFATC2, NFKB2, NOTCH1, NPRL3, PKD2, PTPN1, SMAD6, TAB1, TNFRSF1B, TRAF6
Column: CMMM2015-715639.nxml--Gene_name
Caption: setting 0.05 as the threshold. We finally obtained 26 genes, which are listed in **Table 1**  26 significant candidate genes, their betweenness, and permutation FDRsTRAF6TNFRSF1BIQGAP1FURINNFATC1NFATC2AKAP5DIABLOTAB1CAPNS1CAPN3ADCY8NPRL3SMAD6IRS1PKD2CSF2BBC3NOTCH1PTPN1MAFNFKB2CALM1CAMK2BCBLBJUN

Paper: PMC4620916
